Source: Rummagene, which extracts columns of genes from supplementary tables. Genes are given as human symbols even where the study used another organism, and not in the table's order.

Genes (6): FN1, CCN2, COL1A1, ACTA2, TGFB1, B2M
Column: iovs-66-4-17.nxml-Table_2-Gene

Paper: PMC11993124
